Source: Rummagene, which extracts columns of genes from supplementary tables. Genes are given as human symbols even where the study used another organism, and not in the table's order.

Genes (6): CEACAM5, ERBB3, CD276, SEZ6, TACSTD2, ERBB2
Column: v1.xml-Table_1-Target

Paper: PMC13605014
